Gene lists read by software from the paper's tables and supplementary files (Rummagene). Names were converted to human gene symbols, whatever the organism studied; row order is not kept.

Genes (33): ACTMAP ASB3 BANP C6orf141 CCNJL CDC16 CELA3A CLTC DCAF7 DYRK1A DYRK1B EGLN3 ERBB4 FNTB GIGYF1 KRT31 KRT40 LYPD4 LZTS2 MAPRE1 MAPRE3 MTUS2 NINL NOTCH2NLC OIP5 PPP2R3A SIRT6 SPICE1 SUOX TP53BP2 TRAF2 TRIM23 TROAP
Column: 41419_2021_3422_MOESM11_ESM.docx-0-Proteins
Caption: directly bind to DYRK1 protein family, including DYRK1A and DYRK1B (Fig. 4A and Table **S3**)  Table S3

Paper: PMC7838256
